Paper: PMC13616289
Source: Rummagene, which extracts columns of genes from supplementary tables. Genes are given as human symbols even where the study used another organism, and not in the table's order.

Column: ADVS-9999-e77992-s002.xlsx-Expression_thresholds-Gene
Genes (9): MICA, RAET1E, ULBP3, MICB, ULBP1, ULBP2, CD276, RAET1L, RAET1G
